Paper: PMC4226208
Source: Rummagene, which extracts columns of genes from supplementary tables. Genes are given as human symbols even where the study used another organism, and not in the table's order.

Column: 1741-7015-11-236-S1.pdf-1-Unnamed_0
Caption: As shown in Additional file **1**  Additional file 1: Table S1Expression data sets used for multiplex meta analysis based PE marker discovery. Table S2. Comparison of biomarker’s abundances at early and late gestational age time points  Click here for file
Genes (8): APOE, ADAM12, HPX, HP, RBP4, A2M, EGFLAM, PIGF
